Paper: PMC9626680 (part 1 of 5)
Source: Rummagene, which extracts columns of genes from supplementary tables. Genes are given as human symbols even where the study used another organism, and not in the table's order.

Column: mmc2.xlsx-Alpha-Supplementary_Table_S1_List_of_marker_genes_for_endocrine_and_exocrine_cells_in_human
Caption: activation of multiple target genes. Other endocrine and exocrine cell-specific genes are summarized in **Tables S1**  Table S1. List of marker genes for endocrine and exocrine cells in human, related to Figure 1
Genes (404): A1CF AAK1 ABHD15 AGT ALDH1A1 ALPK3 ANAPC11 ANXA6 ANXA7 AP1S1 AP1S2 APBB1 APLP1 ARFGEF3 ARHGAP1 ARL2 ARL3 ARSA ARX ASPHD1 ATP2B1 ATP5F1E ATP5MF ATP6AP1 ATP6V0A1 ATP6V0B ATP6V0D1 ATRAID B2M BACE1 BAX BBLN BCAM BCAT2 BEX1 BEX3 BMERB1 BSG BTG2 BUD31 C12orf75 C1orf122 C2CD4A C2CD4B CACNA1A CACNA2D2 CALM1 CALY CAMK2G CAMK2N1 CAPZB CBX6 CCDC107 CCDC92 CCND3 CD164 CD46 CD63 CD82 CD99 CD99L2 CDC42EP3 CDIP1 CDK5R2 CELF3 CFC1 CFDP1 CFL1 CHGA CHGB CHID1 CHKA CIAO2B CKB CLDN3 CLIP3 CLPTM1 CLU CNIH2 CNTN1 COL27A1 COTL1 COX14 COX17 COX6A1 COX8A CPE CPLX2 CPNE3 CRIP2 CRYBA2 CST3 CTSZ CUTA CYSTM1 DEPP1 DNAJA4 DNAJB1 DPM2 DPM3 DPP6 DPP7 DUSP4 DYNLRB1 ECH1 EDIL3 EEF1A2 EGFL7 ELAPOR1 ELL2 EMC10 ENPP2 ERP29 EZR F10 FABP5 FADS2 FAM131C FAP FBLL1 FBXW4 FCGRT FEV FKBP2 FKBP8 FLNB FLOT1 FOS FXYD3 FXYD5 FXYD6 G6PC3 GAA GADD45G GC GCG GCH1 GCLM GDI1 GGA2 GLS GNAI1 GNAO1 GNAZ GNB2 GNG4 GPRC5C GPX3 GRAMD4 GRIA3 GRN H1-10 H2AJ HEXA HIGD1A HINT1 HIP1R HMGB3 HMGN3 HSBP1 HSD17B14 HSPA1A HSPA1B ID4 IDS IFI27L2 IFI6 IGFBP2 IL6R IRS2 IRX2 ISL1 ITM2B ITPK1 JUN JUND KCNJ6 KCNK3 KCNMA1 KCTD12 KDELR1 KIAA0930 KIF12 KIF1A KIF5C LAMP1 LIMCH1 LMCD1 LMNA LOXL4 LRP11 LRPAP1 LTBP3 MAFB MAN1A1 MANEAL MAPK8IP1 MAPK8IP2 MBOAT7 MDK MLLT11 MOB1B MPC2 MUC13 MYH10 MYL6 MZT2A MZT2B NAA20 NAT14 NBL1 NDUFAF8 NDUFB2 NDUFB8 NDUFB9 NDUFS6 NELFCD NENF NEURL1 NEUROD1 NICOL1 NME4 NOVA1 NPC2 NPDC1 NPNT NPTN NR4A1 NT5C3A NUCB1 NUDC OAZ1 OCRL P2RX4 P4HA2 P4HTM PABPN1 PAFAH1B3 PALLD PAM PAPPA2 PARM1 PAX6 PCBD1 PCDH17 PCSK1N PCSK2 PDK4 PDXDC1 PEMT PHPT1 PIGT PKM PLD3 PLEKHA1 PLIN3 PLK2 PLOD3 PLP2 PLPPR2 PNISR POLR2L POU5F2 PPL PPP1R1A PPP2R1A PPP2R2B PRR13 PRXL2A PSD PSENEN PSMD8 PSME2 PTMS PTP4A1 PTP4A3 PTPRN PTPRN2 QDPR QPCT RAB11B RAB27A RAB3B RAB3C RAB3GAP2 RAB4B RCAN2 RCN1 RETREG2 RFX6 RGS4 RHBDD2 RHOB RNASEK RPS19BP1 RPS6KA3 RTN1 RUNDC3A SCAMP4 SCAMP5 SCG2 SCG5 SCGB2A1 SCP2 SDC2 SDF4 SEC14L1 SELENON SERPINA1 SERPINE2 SESN2 SEZ6L SEZ6L2 SIPA1L3 SLC22A17 SLC29A1 SLC29A4 SLC37A4 SLC39A1 SLC7A2 SLC7A8 SLC8A2 SMARCA2 SMDT1 SMIM24 SMOC1 SMPD1 SNRPB SNRPD1 SNRPG SNRPN SOCS1 SORT1 SPINT2 SPTSSB SSBP4 SSR4 SSTR2 SSTR3 SSX2IP STC2 STMN1 STMN2 STXBP1 SUMF2 SYP SYT5 TAPBP TBL1X TCTA TECR TENT5A TGM2 TJP2 TLE2 TM4SF4 TMED3 TMED4 TMEM141 TMEM163 TMEM164 TMEM176A TMEM176B TMEM45B TMEM9 TMUB1 TMX4 TOLLIP TP53I13 TRNP1 TSPAN2 TSPAN7 TTC39A TTR TUBA1A TUBA1B TUSC3 UBB UBE2M UBE2QL1 UCN3 UQCC2 UQCR10 UQCR11 USH1C VAMP2 VGF VIM VKORC1 VSTM2L VWA5A VWA5B2 WDR83OS WFS1 WNT4 YIF1A YWHAH ZDHHC14 ZFP36 ZKSCAN1 ZMPSTE24 ZNF580 ZNF703 ZNRF1

Column: mmc2.xlsx-Alpha-Unnamed_1
Genes (323): A1CF ABHD15 ABLIM1 ABTB3 ACVR1C ADA2 ADCY1 ADCY7 ADGRG2 AGT ALDH1A1 ALPK3 ANXA7 APH1B APLP1 APOH APOL4 ARFGEF3 ARHGAP1 ARL3 ARRDC4 ARX ASPH ATP2B1 ATP6AP2 ATP9A BACE1 BEX1 BEX3 BTG2 BUD23 C12orf75 C1orf122 C21orf58 C2CD4A C2CD4B CACNA1A CACNA2D2 CACNB2 CALM1 CAMK2G CBX6 CCDC86 CD164 CD36 CD46 CD99L2 CELF3 CEP126 CERCAM CERK CFC1 CHGA CHGB CHKA CHST9 CKB CKMT1B CLU CNIH2 CNIH3 CNNM1 CNPY2 CNTN1 CNTN4 COTL1 COX17 COX7A2 COX8A CPE CPLX2 CPNE3 CRH CRTAC1 CRYBA2 CSRNP3 CUTA CYSTM1 DACH1 DEPP1 DPP4 DPP6 DZIP3 ELAPOR1 ELL2 EMC10 ENPP1 ENPP2 F10 FABP5 FADS1 FAP FEV FNDC3A FSTL5 FXYD3 FXYD6 G6PC2 G6PC3 GC GCG GCH1 GCNT1 GDA GGA2 GLS GLT1D1 GNAI1 GNAS GNG2 GNG4 GPX3 GRIA3 GRK3 GRSF1 GSTA4 HIGD1A HIPK2 HLA-A HMGB3 HMGN2 HPS1 HS6ST3 HSD17B14 IDI1 IDS IFI27L2 IFIH1 IQSEC3 IRX2 ISL1 ITM2B ITPR1 IVNS1ABP JADE1 KCNA5 KCNJ3 KCNJ6 KCNMA1 KCNMB2 KCTD12 KIAA1549L KIF12 KLHL41 LCLAT1 LDB2 LDLRAP1 LGALSL LOXL4 LRATD1 LRP11 LRPAP1 MAFB MAGED1 MAN1A1 MAPK10 MBOAT2 MIA2 MIMS2 MLLT11 MMRN1 MOB1B MPC2 MTMR7 MUC13 MYH10 MYL6 MYO10 NAA20 NDUFA1 NDUFA7 NDUFB11 NDUFB2 NDUFC1 NENF NEUROD1 NME4 NOL4 NPNT NPTN NSG2 NT5DC3 NUCB1 NUCB2 NUPR2 OCRL P4HA2 P4HTM PAK3 PALLD PAM PAPPA2 PAPSS2 PARM1 PAX6 PCBD1 PCDH17 PCSK2 PDE3B PDK3 PDK4 PEG10 PEMT PFN2 PGR PHTF2 PIGT PKM PLCE1 PLIN3 PLK2 PLP2 PLPP5 PLPPR4 POPDC3 PPM1K PPP1R1A PPP2R2B PRKCE PRLR PTGER3 PTP4A3 PTPRN PTPRN2 PTPRT PYROXD2 QDPR QPCT RAB27A RAB3B RAB3GAP2 RCAN2 REC8 REEP4 RFX6 RGS4 RIMBP2 RIMS2 RIN2 RPS6KA3 RTN1 SCAMP1 SCG2 SCG3 SCG5 SDC2 SERF2 SERPINE2 SERPINI1 SESN3 SEZ6L SEZ6L2 SGSM1 SH3KBP1 SIK3 SLC22A17 SLC25A53 SLC29A4 SLC30A8 SLC37A4 SLC38A4 SLC7A14 SLC7A2 SLC7A8 SMARCA1 SMARCA2 SMIM24 SMOC1 SPC25 SPCS1 SPINT2 SPOCK3 SPTSSB SSTR1 SSTR2 SSX2IP STAT4 STMN1 STMN2 STX11 SYNGR4 SYP SYT5 TBC1D30 TBC1D9 TBL1X TCEAL3 TENT5A TENT5C TLCD4 TM4SF4 TMED3 TMEM147 TMEM164 TMEM176A TMEM176B TMEM178B TMEM236 TMEM258 TMEM260 TMEM60 TMEM9 TMX4 TPD52 TRNP1 TSPAN2 TSPAN7 TTC8 TTR TUBA1B TUSC3 TXNDC11 UBB UQCR11 UQCRQ USH1C VDR VGF VKORC1 VSTM2L VWA5B2 ZDHHC14 ZNF618

Column: mmc2.xlsx-Alpha-Unnamed_2
Genes (62): ALDH1A1 APOH ARRDC4 ARX B2M CHGA CHGB CLU CPNE8 CRH CRYBA2 CYSTM1 DEPP1 DPP4 ELL2 F10 FABP5 FAP FXYD3 FXYD5 FXYD6 GC GCG GCH1 GLS GPR119 GPX3 GSTA1 HIGD1A HLA-A HLA-E IGFBPL1 IRX2 KCTD12 KLHL41 LDHA LOXL4 MUC13 NAA20 PAPPA2 PCSK2 PDK4 PEMT PLCE1 PLIN3 RGS4 RNASE4 RNASEK SERPINA1 SERPINI1 SLC38A4 SLC7A2 SMIM24 SPC25 SPINT2 SPTSSB TM4SF4 TMEM176A TMEM176B TMEM45B TTR VGF

Column: mmc2.xlsx-Alpha-Unnamed_3
Genes (268): A1CF ABCB1 ABHD14A ABLIM1 ACLY ADA2 ADGRG2 ADORA2A AHI1 AKR7A2 ALDH1A1 APBB1 APLP1 APOH ARFGEF3 ARRDC4 ARSA ASXL3 ATP2B1 ATP5F1E ATP6AP1 ATP6AP2 ATP6V0B ATP6V0E2 ATP9A ATRAID ATXN10 B2M BEX1 BEX2 BEX3 BSG C12orf75 CACNB2 CALM1 CALY CAMK2G CCDC86 CD36 CD63 CD81 CD82 CD99L2 CDC42EP3 CDH10 CDS2 CEP126 CHGA CHGB CHID1 CLU CNPY2 CNTN1 CNTN4 COTL1 COX7A2 COX7A2L COX8A COXFA4L3 CPE CPLX2 CREB3L2 CRH CRMP1 CRYBA2 CSGALNACT1 CST3 CUTA CYSTM1 DBI DIP2C DNAJA4 DPP4 DPP6 DPP7 DYNLT3 EGFL7 ELAPOR1 ELL2 EMC10 ENPP2 EPB41L3 ERP29 F10 FABP5 FAM167A FAP FEV FKBP2 FSTL5 FTL FXYD3 FXYD5 FXYD6 FYB2 GABARAP GC GCG GCH1 GLS GNAI1 GNAS GNG4 GPC6 GPX3 GPX4 GRIA3 GRN GSE1 GSTA4 H2AJ HEXA HIGD1A HIPK2 HLA-A HLA-E HMGB3 HMGN2 HMGN3 HPS1 IDS IFI6 IL6R IRX2 ISL1 ITM2B ITPR1 JUNB JUND KCNH6 KCNIP1 KCNJ6 KCNK1 KCNK16 KCNMB2 KCTD12 KMT2A LGALS3BP LOXL4 LRPAP1 LSM4 MAFB MAGED1 MAMLD1 MAN1A1 MAPRE1 MBOAT4 MDK MIMS2 MOB1B MPC2 MUC13 MYH10 NAA20 NAV1 NDUFA13 NDUFB8 NEDD9 NENF NEUROD1 NPC2 NPDC1 NR4A1 NUCB1 OAZ1 P4HTM PALLD PAM PAPPA2 PAPSS2 PAX6 PCDH17 PCSK1N PCSK2 PDE10A PDE3B PDK3 PDK4 PEG10 PEMT PER2 PFN2 PGR PHPT1 PIGT PLCE1 PLD3 PLIN3 POPDC3 PRUNE1 PTPRN PTPRN2 PTPRT QDPR QPCT RAB3B RAP1GAP2 RCAN2 RFX6 RGS4 RHBDD2 RNASEK RPS6KA3 RUFY3 SCG2 SCG3 SCG5 SCGB2A1 SCGN SDC2 SERF2 SERPINA1 SERPINE2 SEZ6L SEZ6L2 SH3GL2 SH3KBP1 SLC22A17 SLC29A4 SLC30A8 SLC38A4 SLC7A2 SLC7A8 SMARCA1 SMARCA2 SMIM24 SMOC1 SNAP25 SNU13 SPINT2 SPOCK3 SSR4 SSTR2 SSX2IP ST18 STAT4 STMN1 STMN2 STON2 STXBP1 SUMF2 SYT4 TECR TENT5A TIMP1 TM4SF4 TMA7 TMEM164 TMEM176A TMEM176B TMEM9 TMOD1 TNFRSF19 TRMT112 TSPAN7 TTC3 TTR TUBA4A TUBB3 TUSC3 UQCR11 USH1C VGF VKORC1 VWA5A WFS1 WNT4 ZNF331

Column: mmc2.xlsx-Alpha-Unnamed_4
Genes (314): A1BG ABHD14A ABHD15 AGT ALDH1A1 ANAPC11 ANG ANXA7 APBB1 APLP1 APOH ARFGEF3 ARL2 ARRDC4 ARX ASPH ATOX1 ATP5F1E ATP5MC2 ATP5MF ATP6AP1 ATP6AP2 ATP6V0B ATRAID BBLN BCAT2 BEX1 BEX2 BEX3 BEX5 BSG BTD C12orf75 C1orf122 C2CD4B CALM1 CALY CCDC107 CCDC86 CCND3 CD320 CD46 CD63 CD81 CD82 CD99L2 CEP15 CHGA CHGB CHID1 CIAO2B CKB CLU CNIH2 CNPY2 CNTN1 COA3 COPE CORO7 COTL1 COX17 COX7A1 COX8A CPE CPLX2 CPQ CRELD1 CRELD2 CRH CRIP1 CRIP2 CRYBA2 CST3 CUTA CYSTM1 DEPP1 DPM3 DPP4 DPP7 DYNLRB1 EGFL7 ELAPOR1 ELL2 EMC10 ENPP2 ERG28 ERP29 F10 FAP FCGRT FEV FKBP11 FKBP1B FKBP2 FXYD3 FXYD5 FXYD6 G6PC3 GAA GADD45G GC GCG GCH1 GLB1 GLS GNAI1 GNAS GOLT1A GPAA1 GPR119 GPX3 GPX4 GRIA3 GSTA4 GSTO2 H2AJ HEPACAM2 HLA-A HLA-E HOPX HPN HPS1 HSD17B14 IDI1 IFI27L1 IFI27L2 IFI6 IGFBP2 IGFBPL1 IMMP1L INA IRX2 ISL1 KCNIP1 KCNJ6 KCNK16 KCNK17 KCNMA1 KCNMB2 KCTD12 KCTD13 KLHL41 KRTCAP2 LAGE3 LAMTOR4 LDLRAP1 LIN7B LMO1 LOXL4 LRP11 LRPAP1 LSM7 MAFB MAGED1 MAN1A1 MBOAT4 MDP1 METRN MLLT11 MPC2 MYDGF MYL6B MZT2A MZT2B NAA20 NAA38 NBDY NDUFA13 NDUFA3 NDUFA7 NDUFB1 NDUFB11 NDUFB2 NDUFB8 NENF NEUROD1 NICOL1 NME3 NME4 NPDC1 NUCB1 NUCB2 NUPR2 OAZ1 P3H3 P4HTM PALLD PAM PAPSS2 PARM1 PARVB PCBD1 PCSK1N PCSK2 PDIA3 PDK4 PEMT PET100 PFN2 PHPT1 PIGT PIN1 PLAAT3 PLCE1 PLD3 PLIN3 PLK2 PMVK PODXL2 POLR2I POLR2L POPDC3 PPP1R1A PPP2R2B PRAF2 PRDX2 PRDX4 PTP4A3 PTPRN PTPRN2 PYROXD2 QDPR QPCT RAB26 RAB3B RAB3C RABAC1 RAMP2 REEP4 RFX6 RGS4 RHBDD2 RIIAD1 RIN2 RNASE4 ROMO1 SCD SCG2 SCG3 SCG5 SCGB2A1 SCGN SDC2 SDF2L1 SERPINA10 SERPINE2 SERPINI1 SEZ6L2 SIL1 SLC22A17 SLC29A1 SLC29A4 SLC30A8 SLC37A4 SLC38A4 SLC7A2 SLC7A8 SMARCA1 SMIM24 SMIM29 SMOC1 SNAP25 SPC25 SPCS1 SPINK4 SPINT2 SPOCK3 SPTSSB SSR4 SSTR2 STMN1 STXBP1 SUMF2 SYNDIG1 SYNGR4 SYT5 TCEAL2 TCEAL3 TIMM17B TM4SF4 TMED3 TMED4 TMEM141 TMEM176A TMEM176B TMEM258 TMEM45B TMEM59L TMEM60 TMEM61 TMEM86B TMEM9 TP53I13 TPD52 TRMT112 TSPAN7 TTR TUBA1B TUBA4A TUSC3 TXNDC11 UCP2 UQCC2 UQCC5 UQCR11 VAMP2 VGF VKORC1 VSTM2L WDR83OS WFS1 WNT4 YIF1A YIPF2

Column: mmc2.xlsx-Alpha-Unnamed_5
Genes (160): A1CF ABCD3 ABTB3 ADGRG5 AGT ALDH1A1 ANK2 APOH ARFGEF3 ARRDC4 ARX ASPH ASXL3 ATRAID B2M BEX3 BSCL2 BTG2 CACNB2 CAMK2G CD164 CD99 CD99L2 CEP126 CFC1 CHGA CHGB CKB CLU CNTN1 CP CPE CPNE3 CPNE8 CRYBA2 CSGALNACT1 CYSTM1 DEPP1 DPP4 ELAPOR1 ELL2 ENPP1 EZR F10 FABP5 FAM110B FAP FSTL5 FXYD3 FXYD5 FXYD6 GC GCG GCH1 GCNT1 GLB1 GLS GNAI1 GPR119 GPX3 GRIA3 HGD HIGD1A HLA-A HLA-E HMGB3 HS3ST3B1 IRF6 IRX2 ITM2B ITPR1 IVNS1ABP KCNH6 KCNJ3 KCNMB2 KCTD12 KIAA0319 KLHL41 LCLAT1 LGALSL LMCD1 LOXL4 LRATD1 LRP11 MAOA MBOAT4 MLIP MMP16 MOB1B MPC2 MUC13 MYH10 MYO10 NAA20 NPNT PALLD PAPPA2 PCDH17 PCSK2 PDE3B PDK4 PDZK1 PEG10 PEMT PIGT PLCE1 PLIN3 PLK2 PPP2R2B PTPRT QDPR RAB3B RAB3C RAB3GAP2 RFX6 RGS4 RNASEK RPS6KA3 SAMD5 SCG2 SCG5 SCGB2A1 SEMA3E SERPINA1 SERPINI1 SH3RF1 SLC38A4 SLC40A1 SLC6A4 SLC7A2 SMARCA1 SMIM24 SMOC1 SORBS1 SPC25 SPINT2 SPOCK3 SPTSSB SSX2IP STAT4 STMN1 SUMF2 TBL1X TENT5A TM4SF4 TMEM106C TMEM164 TMEM176A TMEM176B TMEM236 TMEM45B TMEM9 TOX3 TSPAN7 TTR TUBA1B TUSC3 USH1C WIPF3 ZNF331

Column: mmc2.xlsx-Alpha-Unnamed_6
Genes (215): ABHD15 ABLIM1 ADGRG2 AHI1 AK3 ALDH1A1 ANK2 APOH ARFGEF3 ARRDC4 ARX ASXL3 ATOSB ATP2B1 ATP5F1E BEX3 C11orf58 C12orf75 C2CD4A C3orf52 CACNB2 CALM3 CAMK2G CD36 CDC42EP3 CDH10 CEP126 CEP15 CHD1 CHGA CHGB CLU CNNM1 CNOT6 CNTN1 CNTN4 CNTN5 CPE CPNE8 CRYBA2 CYSTM1 DEPP1 DNAJB12 DNAJC12 DNER DPP4 DSTYK ELAPOR1 ELL2 ENPP1 ENPP2 EPHX2 F10 FAM110B FAM167A FAM184A FAP FGF12 FNBP4 FSTL5 FXYD3 FXYD5 FXYD6 GABRB3 GC GCG GCH1 GCNT1 GDAP1 GIT2 GLS GNAI1 GNG4 GNPTAB GOLPH3 GORASP1 GPBP1L1 GPC6 GPR119 GPX3 GRIA3 GSTA4 HCN3 HERC5 HIGD1A HMGB3 HS6ST3 HTR1F ILK IRF2 IRX2 ISL1 ITPR1 JMY KCNA5 KCNJ6 KCNK1 KCNMB2 KCTD12 KIAA0319 KIF5C KLHL3 KLHL41 LANCL2 LCLAT1 LDLRAP1 LOXL4 LPAR1 LRATD1 LRP11 MAN1A1 MAP7 MBOAT4 METAP1 MLIP MMP16 MOB1B MPC2 MTMR7 MUC13 MYH10 MYO3A NAA20 NKIRAS2 NPNT NR4A1 NT5C3A NT5DC3 OCRL OTULIN PALLD PAM PAPPA2 PAPSS2 PARM1 PAX6 PCDH17 PCDHB4 PCSK2 PDE3B PDK3 PDK4 PEG10 PEMT PENK PER2 PFN2 PHTF2 PLCE1 PLPPR1 PPP1R1A PPP2R2B PTGER3 PTPRN2 PTPRT QDPR QPCT QTRT2 RAB3B RAB3C RFX6 RGS4 RIMBP2 RIMS2 RNASE4 RPS6KA3 SAMD5 SCG2 SCG3 SCG5 SCGB2A1 SERPINA10 SERPINE2 SERPINI1 SESN1 SLC22A17 SLC30A6 SLC30A8 SLC37A4 SLC38A4 SLC4A10 SLC7A14 SLC7A2 SLC7A8 SMARCA1 SMIM14 SMIM24 SMOC1 SORBS1 SP1 SPC25 SPINT2 SPOCK3 SPTSSB SSTR2 SSX2IP ST8SIA1 STAT4 STMN2 SYNGR4 TAMM41 TBL1X TLN1 TM4SF4 TMED3 TMEM176A TMEM176B TOX3 TSPAN7 TTR TUBA1B TUSC3 VGF VSNL1 WASHC3

Column: mmc2.xlsx-Beta-Baron_Cell_Systems
Genes (315): ABCC8 ABR ACAT1 ACLY ACSL1 ADCYAP1 ADGRG1 AHCYL1 ALCAM ALDH9A1 ALDOC AMPD2 AMZ2 ANKH AOPEP APBB2 APOBEC2 ARF4 ARG2 ARHGEF9 ARID5B ARL1 ARPP19 ASAP1 ATP2A3 ATP2C1 ATP6AP2 ATP6V0E2 ATP6V1A ATP6V1D ATP6V1G1 ATP9A BEX2 BMP5 BRD7 BTG3 C14orf132 C15orf61 C18orf32 C1D C1QL1 CADM1 CADPS CAMK2B CANX CATSPERE CCNI CD200 CDKN1A CDKN1C CERK CHPF CIRBP CIROZ CITED2 CLCN3 CLTC CNOT7 CNP COX6C COX7A1 COX7A2 CPD CRELD1 CRELD2 CXXC5 CYB5R1 CYP2E1 DAAM1 DDIT3 DDR1 DHRS2 DIP2C DLK1 DNAJB9 DNAJC12 DNAJC3 DUSP26 DYNLT3 DZIP3 EDARADD EDN3 EEIG1 EIF3H EIF4A2 ELAVL4 ELMO1 ENDOD1 ENO2 ENTPD3 EPRS1 ERLEC1 ERO1B ESYT1 FAM174A FAM222A FBXO16 FBXO7 FOXA2 FXYD2 G6PC2 GAD2 GAPDH GFPT1 GJD2 GLT8D1 GNAS GNL3 GOLGA2 GOLGA4 GSN HACD3 HADH HDLBP HERPUD1 HIPK2 HOOK1 HOPX HSD17B12 HSP90B1 HSPA5 HYOU1 IAPP ICA1 ID1 IER3IP1 IGF2 INA INPP5F INS INSM1 IQSEC1 ISCU ITPR3 KCNH2 KCNK16 KIF21A KRT10 LARGE2 LDLRAP1 LDOC1 LIN7B LMAN1 LMO1 LYSMD2 MAFA MAGED1 MAGT1 MAN1A2 MAN1C1 MANF MAP1B MAP1LC3A MAP2 MAPRE2 MAPRE3 MAPT MEIS2 METRN MLXIPL MNX1 MSI2 MXRA7 MYO1D NAPA NBEA NCOR2 NDFIP1 NDRG4 NEBL NFASC NKX2-2 NKX6-1 NLRP1 NPTX2 NR3C1 NRCAM NTPCR NUCB2 NUDT3 OCIAD1 OLFM1 OSTC OTULINL PAK3 PAPSS2 PARVB PCP4 PCSK1 PDE4DIP PDIA3 PDIA4 PDIA6 PDX1 PEBP1 PEG10 PEPD PERP PFKFB2 PFN2 PGRMC2 PIGP PJA2 PKIB PLCXD3 PPDPF PPME1 PPT1 PREPL PRMT2 PRPS1 PRUNE2 RAP1GAP2 RAPH1 RASD1 RASGRF1 RASSF5 RBBP8 RBP4 RGS16 RGS9 RHOBTB3 RPH3AL RPL17 RPL24 RPL3 RPL6 RPS4X RRAGA RRAGD SAMD11 SCD SCD5 SCG3 SCGN SDF2L1 SEC11C SEC22B SEC23B SEC24D SEC63 SELENOK SELENOW SERINC1 SH3GL2 SHISAL2B SIL1 SLC2A13 SLC30A8 SLC39A14 SLC39A9 SLC43A2 SLC6A17 SLC6A6 SLC7A5 SMIM29 SNAP25 SORL1 SPCS1 SPCS2 SPRYD3 SPTB SRD5A1 SREBF1 SRPRA SRSF8 ST13 ST8SIA3 STMP1 STX1A SUCO SURF4 SUSD4 SVIP SYNE2 SYNGR4 SYT13 SYT16 SYT4 SYT7 TAGLN3 TBC1D22A TENT5C TERF2IP TFF3 TGFBR3 TIMP2 TMED10 TMED7 TMEM167A TMEM37 TMEM59 TMOD1 TOMM7 TPD52 TPPP3 TSC22D1 TSPAN1 TSPAN13 TSPYL2 TTC3 TUBB2B UCHL1 UQCRB USP11 VAT1L VEGFA VLDLR VOPP1 WARS1 WDR25 WLS XBP1 YWHAQ ZNF395

Column: mmc2.xlsx-Beta-Muraro_Cell_Systems
Genes (667): AACS AARS1 ABCC8 ABHD3 ABR ACAT1 ACLY ACVR1B ADCYAP1 ADH5 ADM AFF1 AFF4 AHCTF1 AKAP11 AKT3 ALCAM ALDOC ALG2 ALKBH5 ANKH ANKRD12 ANKRD65 ANP32B AP3B1 APC APPL1 APPL2 ARFGEF2 ARG2 ARHGEF3 ARL1 ARL4D ARL8B ARLN ARMCX3 ARPP19 ASAP1 ASB9 ATP2A3 ATP6V0A1 ATP6V0E2 ATP6V1A ATP6V1B2 ATP6V1C1 ATP6V1D ATP6V1E1 ATP6V1G1 ATP8A1 ATRNL1 ATRX BAG3 BBX BCL9 BEX2 BHLHE41 BMP5 BNIP3 BNIP3L BRI3 BTBD3 BTG3 C14orf132 C15orf61 C21orf91 C2orf69 CABLES1 CABP7 CACNA1D CACNA1H CACNA2D1 CACYBP CADM1 CADPS CAMK2N1 CAMLG CANX CAPN13 CASR CBX4 CBX7 CCNI CCSER2 CCT4 CD200 CDC37L1 CDC42BPA CDC42EP3 CDCP1 CDIP1 CDK5R1 CDKN1A CDKN1C CDV3 CEBPG CELF4 CENPC CFAP36 CFAP68 CFL2 CHD7 CHL1 CIRBP CIROZ CISD2 CLCN3 CLCN4 CLGN CLTA CLTC CMTM8 CNBP CNRIP1 COBLL1 COPRS COPS2 COX7A2L CPD CPEB4 CRACD CREB3L2 CREBRF CRMP1 CSDE1 CYP2U1 CYYR1 DARS1 DBI DDIT3 DDX24 DDX3Y DENND5B DHRS2 DHRS7 DICER1 DIP2C DLGAP4 DLK1 DNAH5 DNAJB1 DNAJB9 DNAJC12 DNAJC3 DOCK10 DPYSL2 DSP DST DYNC1H1 ECPAS EDARADD EDN3 EEF2 EFR3A EIF1B EIF3E EIF3H EIF4A2 EIF4B EIF4G3 ELAVL4 ELMO1 ENO1 ENO2 ENPP5 ENTPD3 EPB41L1 EPB41L3 EPRS1 ERO1B ESD ESYT1 ETNK1 EXOC5 EXPH5 FAM107A FAM135A FAM162A FAM174B FAM222A FBXO17 FBXO7 FFAR4 FKBP4 FLOT1 FMN2 FNIP1 FOXA2 FOXJ3 FOXO1 FRA10AC1 FTH1 FTL FXR1 G3BP1 G3BP2 GAD2 GDAP1 GEM GFPT1 GHITM GLIS2 GLIS3 GNA13 GNAO1 GNAS GNPDA1 GOLGA4 GOLGB1 GPM6A GPSM1 GREM1 GRIA4 GSE1 GSN GTF3C1 GYG1 HABP4 HACD3 HADH HAPSTR1 HECTD4 HERC2 HERPUD1 HIVEP2 HLF HOOK1 HOPX HS6ST1 HSP90AA1 HSP90AB1 HSPA13 HSPA1A HSPA1B HSPA5 HSPA8 HSPA9 HSPD1 HSPH1 IAPP ID1 ID3 IER3 IFIT1 IGBP1 IGF1R IGSF1 INA ING2 INPP5F INS INSIG1 INSM1 IPO7 IQSEC1 IRF2BP2 ISCU ISOC1 ITPR3 JAZF1 KAT2B KAT6B KATNAL1 KCMF1 KCNH2 KCNJ11 KCNK16 KCNK17 KDM3A KDM7A KIDINS220 KIF13A KIF1A KIF21A KIF3B KIF5B KIF5C KLF13 KLHDC8A KLHL2 KLHL42 LARP1 LMAN1 LMO2 LNPK LONRF2 LPIN1 LRPPRC LRRTM3 LTAP1 LYSMD2 MAFA MAFG MAN1A2 MAN1C1 MAP1A MAP1B MAP2 MAP3K2 MAP6 MAPRE1 MAPRE2 MAPT MARK1 MATR3 MBP MCC MCTP2 MCUB ME1 MEGF9 MEIS2 MGAT4A MIS18BP1 MLXIPL MNX1 MPHOSPH8 MPP1 MT1F MT1X MT2A MTSS1 MTURN MTUS2 MXRA7 MYCBP2 MYH14 MYO1D MYO3A NANOS1 NAP1L1 NAP1L2 NAPA NBEA NCKAP1 NCOA3 NCOR2 NDFIP1 NDRG1 NEBL NECTIN3 NEFM NEO1 NEU1 NEXMIF NFE2L1 NFIC NGRN NKX2-2 NMNAT2 NPM1 NPTX2 NR0B1 NR1D2 NR3C1 NRCAM NUCKS1 NUS1 OCIAD1 OLA1 OLFM1 OSBPL8 OSTM1 OTULINL PAFAH1B1 PARVB PCDH7 PCLO PCM1 PCMT1 PCSK1 PDE4DIP PDE8B PDX1 PDZD2 PDZD8 PEBP1 PEG3 PEPD PER3 PERP PFKFB2 PGAM1 PGK1 PGRMC2 PHACTR2 PHC2 PHF1 PI4KA PIK3C2A PIM3 PIP4P2 PIPOX PIR PITHD1 PJA2 PKIB PKNOX1 PKP2 PLAGL1 PLCB4 PLCL2 PLCXD3 PLEKHA6 PLEKHM2 PLOD2 PNMA1 PNMA2 PPID PPL PPM1E PPP2CB PPP2R2C PPT1 PRKACB PRKCH PRMT2 PRRC2B PRSS23 PRUNE2 PSD3 PSIP1 PSMB1 PSMD1 PTAR1 PTBP3 PTEN PTGES3 PTPN11 PTPN3 PTPN4 PURB RAB11FIP1 RAB12 RAB15 RAB22A RAB39B RAB3IP RAB5A RABGGTB RAD50 RANBP2 RAP1GAP2 RAPH1 RASD1 RASGRF1 RASSF6 RBBP8 RBP4 RCBTB2 RCOR3 REPIN1 RGL1 RGS16 RHEB RHOQ RIMKLA RMND5A RNF13 RNF130 RNF187 RNF6 ROBO1 ROBO2 ROCK1 ROR1 RORA RPH3AL RPL17 RPL23 RPL24 RPL26 RPL3 RPL31 RPL35A RPL36AL RPL4 RPL5 RPL7 RPL7A RPS23 RPS25 RPS3 RPS4X RRAGA RRAGC RRAGD RRM2B RTCB RUFY3 RUNX1T1 SALL2 SBDS SBNO1 SC5D SCAPER SCD SCD5 SCGN SEC11C SEC31A SEC63 SELENOW SEMA5A SEMA6D SERINC1 SESN1 SF3B5 SH3GL2 SHISAL2B SHTN1 SIPA1L2 SIX2 SIX3 SKIC3 SLAIN2 SLC16A9 SLC18A2 SLC25A36 SLC25A4 SLC29A1 SLC2A1 SLC2A13 SLC2A2 SLC39A14 SLC4A10 SLC4A7 SLC6A17 SLC6A6 SLK SMAD9 SNAP91 SNX9 SOBP SOCS2 SOCS7 SORL1 SPCS2 SPECC1L SPIRE1 SPRYD3 SQSTM1 SRD5A1 SREBF1 SRPRA SRXN1 ST13 ST3GAL5 STAG2 STX1A STX3 STXBP1 STXBP5 SUCO SURF2 SURF4 SUSD4 SUSD6 SVIP SYBU SYNE2 SYNM SYT11 SYT13 SYT14 SYT7 TAB2 TAF9 TAGLN3 TAOK1 TBC1D24 TBC1D4 TBL1XR1 TCAF1 TCAF2 TCEA1 TERF2 TERF2IP TFCP2L1 TGFBR3 THAP5 THBD TIMP2 TLE5 TMCC3 TMED6 TMEM108 TMEM109 TMEM126B TMEM150C TMEM167A TMEM33 TMEM37 TMEM64 TMOD1 TMOD2 TNKS2 TNS1 TOMM20 TOMM34 TPM3 TPP1 TPRG1L TRIB3 TRIM2 TRIQK TRMT112 TRPM3 TSHZ1 TSHZ3 TSPAN1 TSPAN13 TSPYL2 TSPYL5 TTC3 TTC7B TUBA4A TUBB2B TUNAR TXNL1 TXNRD1 UBC UBE2QL1 UBE3C UBL3 UBQLN1 UBQLN2 UBXN4 UCHL1 UHMK1 UNC80 USP1 USP34 USP48 USP9X VAPB VAT1L VEGFA VEGFB VLDLR VOPP1 VPS13C VPS35 VPS37A VWDE WAC WDR17 WDR33 WDR7 WLS WNT4 WSB2 WSCD2 XPOT YWHAG ZBED11 ZBTB38 ZBTB4 ZC3H6 ZCCHC14 ZHX3 ZMIZ1 ZMYND11 ZNF395 ZNF652 ZNF697 ZNF770 ZNF91

Column: mmc2.xlsx-Beta-Xin_Cell_Metabolism
Genes (665): AACS AARS1 ABCC8 ABHD10 ABRACL ACAT1 ACLY ACTR10 ADCYAP1 AEBP2 AHCYL1 AKR1A1 ALCAM ALDOA ALDOC ALG5 ANAPC16 ANKRD39 ANKRD40 ANO5 ANP32E ANXA5 ANXA7 APLP2 APMAP APOL2 ARF6 ARG2 ARID5B ARL6IP5 ARLN ASAH1 ASB9 ASNS ATF4 ATP5F1A ATP5MC2 ATP5PO ATP6V0E1 ATP6V1A ATP6V1B2 ATP6V1D ATP6V1E1 ATP6V1G1 BAG4 BCAS2 BEX1 BEX2 BEX4 BMP5 BNIP3L BROX BTF3 BTG3 C11orf58 C11orf71 C1D C22orf42 CACUL1 CACYBP CADM1 CALM1 CALM2 CANX CAPZA2 CASR CBFB CCDC28A CCDC90B CCND2 CCNG1 CCNI CCT3 CCT4 CCT7 CCT8 CD200 CDCP1 CDKN1A CDKN1C CDS2 CDV3 CFAP20 CFAP36 CFAP68 CFL2 CHP1 CHURC1 CIRBP CIROZ CLGN CLK1 CNBP CNEP1R1 CNOT9 CNP COMMD10 COMMD3 COMMD6 COPB1 COPS2 COPS4 COPS6 COPS8 COX4I1 COX7A2L COX7C CRBN CSDE1 CSNK1A1 CXADR CXXC4 CYB5A CYB5R1 CYP4V2 CYP51A1 DAAM1 DAD1 DAP3 DAPL1 DARS1 DBI DCUN1D4 DDIT3 DDX3X DDX5 DECR1 DHPS DHRS2 DHRS7 DLK1 DNAJA1 DNAJA2 DNAJB9 DNAJC12 DNAJC3 DNAJC7 DPP6 DPYSL2 DSP DSTN DYNLT1 DYNLT3 EAF1 EAPP ECHS1 ECI2 EDARADD EDEM1 EDF1 EDN3 EEF1A1 EEF1AKMT3 EEF1B2 EEF1E1 EEF1G EEF2 EFNA5 EID1 EIF1 EIF1AD EIF1B EIF2S3 EIF3E EIF3H EIF3L EIF3M EIF4A2 EIF4B ELAVL4 ELMO1 EMC2 EMC4 ENO1 ENO2 ENTPD3 EPRS1 ERGIC2 ERICH5 ERLEC1 ERO1B ESD ETNK1 EXOSC6 EXPH5 FAM162A FAM171B FAM174B FAM76A FARSB FBXO3 FBXO7 FGF14 FNIP1 FTH1 FTL FXYD2 FXYD6-FXYD2 G3BP1 G3BP2 G6PC2 GABARAP GABARAPL2 GAD2 GDAP1 GDI2 GHITM GNAS GPM6A GPX2 GSN H2AZ1 H4C3 HACD3 HADH HAX1 HBP1 HERPUD1 HIKESHI HLTF HMGB1 HNRNPC HNRNPH1 HNRNPH2 HOPX HSD17B7 HSP90AA1 HSP90AB1 HSPA13 HSPA8 HSPD1 IAPP ID3 IER3IP1 IFNGR1 IFT25 IGF1R IMPDH2 INS INS-IGF2 ISOC1 JKAMP JUND KBTBD4 KCNK16 KLHL28 KLHL42 KPNA6 KTN1 LAMTOR1 LAPTM4A LARP1 LDHB LIMCH1 LIN7C LMBRD1 LMO1 LNPK LTAP1 LYPLAL1 LYRM2 MAP1B MAPRE2 MARCHF6 MDH1 MEA1 MEIS1 MEIS2 MIF MLXIPL MORF4L1 MORF4L2 MPP1 MPZL3 MRPL33 MRPL36 MRPL50 MRPL51 MRPS10 MRPS33 MRPS9 MSMO1 MT-ATP6 MT-ATP8 MT-CO1 MT-CO2 MT-CO3 MT-CYB MT-ND1 MT-ND2 MT-ND3 MT-ND4 MT-ND4L MT-ND5 MT1F MT1X MT2A MTHFD2 MTPAP NACA NAP1L1 NAPA NARS1 NCKAP1 NCOA4 NDUFA12 NDUFAF2 NDUFB10 NDUFB4 NDUFB7 NDUFB8 NDUFB9 NDUFV2 NECAP1 NFE2L2 NHP2 NMD3 NMRK1 NONO NPM1 NPTX2 NPY NRDC NSA2 NSF NTPCR NUDT19 NUDT3 NUDT9 OAZ1 OCIAD1 OCIAD2 ORC3 OSTC PABPC1 PAFAH1B2 PAK1IP1 PAPSS2 PARVG PAX6 PCMT1 PCMTD1 PCNP PCP4 PCSK1 PDCD10 PDCD4 PDX1 PEBP1 PEPD PFDN5 PFKFB2 PFN2 PGK1 PGRMC2 PHACTR2 PHYH PIPOX PIR PJA2 PKIB PLCB4 PLCXD3 PNPO PON2 PON3 PPA1 PPM1H PPP1CB PRDX1 PRDX3 PRDX5 PRELID3B PRKCA PRMT2 PRR15L PRSS23 PRUNE2 PSAP PSAT1 PSMA1 PSMA2 PSMA3 PSMA6 PSMB1 PSMB4 PSMB5 PSMB7 PSMC1 PSMC3 PSMC5 PSMC6 PSMD1 PSMD11 PSMD4 PSMD6 PSMD7 PTEN PTMA PTPRN PTPRS PTS RAB18 RAB21 RAB22A RAB33B RABGGTB RACK1 RAP1GAP2 RAP1GDS1 RASGEF1B RBP1 RBP4 RCBTB2 RDH10 RELL1 RGS16 RHBDD2 RMND5A RNF13 RNF34 RNF6 RNF7 RPA2 RPL10 RPL11 RPL12 RPL13 RPL13A RPL14 RPL15 RPL17 RPL18 RPL18A RPL19 RPL21 RPL23 RPL23A RPL24 RPL26 RPL27 RPL29 RPL3 RPL30 RPL31 RPL32 RPL34 RPL35 RPL35A RPL36 RPL36AL RPL37 RPL37A RPL38 RPL39 RPL4 RPL41 RPL5 RPL6 RPL7 RPL7A RPL8 RPL9 RPLP0 RPLP1 RPS10 RPS10-NUDT3 RPS11 RPS12 RPS13 RPS14 RPS15A RPS16 RPS17 RPS18 RPS20 RPS21 RPS23 RPS25 RPS27 RPS27A RPS28 RPS29 RPS3 RPS3A RPS4X RPS5 RPS6 RPS7 RPS8 RPS9 RRAGD RSL24D1 RTCB RTN4 RTRAF RUFY3 RWDD2B S100A6 SAMD11 SAR1A SAR1B SARAF SARS1 SBDS SCD SCD5 SCFD1 SCG3 SCGN SCOC SDF2 SEC11C SEC31A SEC62 SEC63 SELENOF SELENOW SENP5 SERINC1 SERINC3 SET SF3B5 SH3BGRL SH3BGRL2 SHISAL2B SHOC2 SKIC3 SKP1 SLC25A34 SLC25A6 SLC30A8 SLC35A5 SLC38A2 SLC39A9 SLC6A6 SLIRP SMAD9 SNAPC1 SNRPN SNURF SNX27 SOD1 SORL1 SPCS2 SPCS3 SPP1 SPRYD3 SRGAP2C SRP9 SRPRB SRSF3 SRSF6 SRXN1 SSR3 ST13 STMP1 STRAP STRN3 STT3A STX1A STXBP1 SURF4 SUSD6 SVIP SYNE2 SYT13 SYT4 TAF7 TAF9 TAGLN3 TALDO1 TARS1 TAX1BP1 TBC1D24 TBCA TBCC TBL1XR1 TCEA1 TCEAL8 TCP1 TECR TERF2IP TFF3 TGFBR3 THAP5 THRAP3 THYN1 TIAL1 TIMM17A TIMP2 TLE5 TLK1 TM2D1 TM9SF2 TMBIM4 TMED10 TMED2 TMED6 TMEM126B TMEM14C TMEM150C TMEM167A TMEM209 TMEM33 TMEM37 TMEM41B TMEM59 TMX1 TMX2 TOB1 TOMM5 TOMM7 TOX4 TPPP3 TPT1 TRA2A TRAM1 TRIM2 TSNAX TSPAN1 TSPAN13 TSPYL1 TSPYL5 TSR2 TSTD1 TTC1 TTC39C TUBA1A TVP23B TWSG1 TXLNA TXN2 TXNL1 TXNRD1 UBA3 UBC UBE2B UBE4A UBXN1 UBXN4 UCHL1 UNC50 USP22 VAT1 VDAC2 VDAC3 VEGFA VMA21 VPS29 VPS35 VTA1 WARS1 WASHC3 WSB2 YWHAE YWHAQ YWHAZ ZDHHC2 ZFAND1 ZFAND2A ZNF165 ZNF32 ZNF652 ZNF91

Column: mmc2.xlsx-Beta-Enge_Cell
Genes (550): AARS1 ABCA5 ABCC8 ABHD10 ABHD3 ACADM ACAT1 ACP3 ACSL1 ACTR10 ADCYAP1 ADGRG1 AIG1 AKAP11 ALCAM ALDH9A1 ALG2 ALG5 ANAPC13 ANAPC5 ANGEL1 ANKH ANKMY2 ANXA6 ANXA7 AP2B1 AP3B1 AP3M1 APMAP APOBEC2 APPL2 ARCN1 ARF4 ARG2 ARHGEF3 ARL1 ARL2BP ARL6IP5 ARMCX3 ARPP19 ASB9 ASNS ASPH ATAD1 ATG13 ATP2A3 ATP2C1 ATP5F1A ATP6V0A1 ATP6V0E1 ATP6V1A ATP6V1B2 ATP6V1C1 ATP6V1D ATP6V1E1 ATP6V1G1 ATP8A1 ATXN7L3B BBX BEX4 BMP5 BTBD3 BTG3 BUB3 C11orf58 C14orf132 C1GALT1C1 C22orf42 C5orf15 C6orf89 CACYBP CADM1 CALCOCO2 CALU CANX CAPN13 CAPZA2 CASR CBFB CCDC47 CCNC CCND3 CCT8 CD200 CDC42SE2 CDC50A CDCP1 CETN2 CFAP20 CFAP36 CFAP95 CHM CHN1 CHPF CHST9 CIROZ CISD2 CKB CLCC1 CLCN3 CLDN12 CLDND1 CLGN CLTC CLTRN CNOT7 COG6 COPA COPB1 COPB2 COPG1 COPS4 CPD CSDE1 CYB561 CYB5R1 CYFIP2 CYP2E1 CYP2U1 CYYR1 DAD1 DDX1 DDX6 DEGS1 DEPP1 DHRS2 DHRS7 DLD DLK1 DNAH5 DNAJB11 DNAJB9 DNAJC10 DNAJC12 DNAJC3 DSTN DUSP26 DYNC1I1 DZIP3 EDARADD EDIL3 EDN3 EFHC1 EFR3A EID1 EIF2AK1 EIF4A2 ELAVL4 ELMO1 ELP1 ENDOD1 ENO2 ENPP4 ENPP5 ENTPD3 EPCAM EPM2AIP1 EPRS1 ERGIC2 ERLEC1 ERO1B ERP44 ESD ETFRF1 ETNK1 ETV1 EXOC2 FAM174A FAM174B FAM229B FBXO7 FKBP5 FTO FUCA1 FXYD2 G3BP1 G3BP2 G6PC2 GABRB3 GAD2 GANAB GDAP1 GDI2 GFPT1 GHITM GLT8D1 GNAS GNG2 GNPDA1 GNS GOLGB1 GOLM2 GOLPH3L GOLT1B GORASP2 GOSR2 GPM6A GREM1 GRSF1 GSN GUCY1B1 GYG1 HACD3 HADH HAX1 HEPACAM2 HERPUD1 HHATL HLTF HM13 HMGCLL1 HOPX HSD17B12 HSD17B4 HSDL1 HSP90B1 HSPA13 HSPA5 HYDIN IAPP IARS1 IER3IP1 IL17RB IL20RA INA INS ISCU ISOC1 ITFG1 JKAMP KBTBD6 KCNMA1 KDELR2 KIF21A KIF3A KLHL28 KLHL42 LDLRAP1 LMAN1 LMBRD1 LOC728392 LRP11 LRRC8D LRRN3 LRRTM3 LTAP1 LYSMD2 LZTFL1 MAGED2 MAGEH1 MAGT1 MAP1A MAP1B MAP2 MAPRE2 MATR3 MBNL1 MCUB MDH1 ME1 MFSD1 MGAT4A MINPP1 MLEC MLF1 MORF4L2 MPP1 MRAP2 MRPL3 MRPL42 MSANTD4 MYO1D MYO3A MZT1 N4BP2L2 NAP1L3 NAP1L5 NARS1 NBEA NCALD NCOA3 NCOA4 NDFIP1 NDRG4 NDUFA5 NECAP1 NEFM NGRN NISCH NPTX2 NR3C1 NRCAM NUCB2 NUDT9 OAT OCIAD1 OCIAD2 ORMDL1 OSTC OSTM1 OTULINL P2RY1 PAIP2 PARM1 PCLO PCMT1 PCSK1 PCYOX1 PDE4DIP PDHB PDIA3 PDIA4 PDIA6 PDX1 PEBP1 PERP PEX2 PFKFB2 PGM3 PHTF2 PHYHIPL PIGY PJA2 PKIB PKP2 PLAGL1 PLCB4 PLCH2 PLCXD3 PLPP5 PNMA2 PNPLA8 POLR2B PPIB PPM1K PPM1L PPME1 PPP1CB PPP1R1A PPT1 PRCP PRDX3 PREPL PRKACB PRKAR1A PRNP PRRC1 PRSS23 PRUNE2 PSMA1 PSMB1 PSMC2 PSMD1 PSMD10 PTPN3 RAB18 RAB1A RAB2A RAB6A RADX RANBP2 RASD1 RASGRF1 RBP4 RCBTB1 REEP5 RGL1 RGS16 RIMOC1 RLIM RNF128 RNF13 RNF130 RNF14 RNF6 ROBO1 ROBO2 RPH3AL RPN1 RPN2 RRAGA RRAGD RTCB RTN3 RTN4 RXRG SAR1B SARAF SC5D SCAMP1 SCARB2 SCD SCD5 SCFD1 SCOC SEC11C SEC22B SEC23B SEC24D SEC31A SEC61A1 SEC63 SELENOK SELENOT SELENOW SEMA5A SEMA6D SERINC1 SERINC3 SERP1 SESN1 SF3B5 SH3BGRL SHISAL2B SIL1 SKIC3 SLC17A5 SLC18A2 SLC25A4 SLC29A1 SLC2A13 SLC2A2 SLC33A1 SLC35B1 SLC37A4 SLC39A9 SLC6A17 SLC6A6 SMIM14 SNX14 SNX2 SOD1 SORL1 SORT1 SPCS1 SPCS2 SPIDR SPRYD3 SPTLC1 SRD5A1 SRP54 SRP72 SRP9 SRPRA SRPRB SSBP2 SSR1 SSR3 ST13 ST8SIA3 STMP1 STRAP STT3A STX1A STXBP5L SUCLA2 SUCO SURF4 SUSD4 SYNE2 SYT11 SYT13 SYT16 SYVN1 TAF7 TAF9B TAGLN3 TANC2 TBCC TCAF2 TCEAL8 TENT5C TERF2IP TFCP2L1 TFG TFRC TGFBR3 THBD TIMMDC1 TM9SF2 TMBIM4 TMCC3 TMCO1 TMED10 TMED2 TMED7 TMEM106B TMEM135 TMEM150C TMEM167A TMEM200A TMEM263 TMEM37 TMEM45A TMEM59 TMX1 TMX2 TMX4 TNFRSF21 TNPO1 TPD52 TPP1 TPPP3 TRAM1 TRIM2 TRIQK TSC22D1 TSNAX TSPAN1 TSPAN13 TSPAN2 TSPAN3 TSPYL1 TSPYL4 TSPYL5 TTC31 TTC8 TUBA1A TVP23B TXNDC15 UBA5 UBE4A UBXN10 UBXN4 UCHL1 UFL1 UFM1 USO1 USP11 USP9X VAT1L VDAC3 VPS35 VPS37A VWDE WARS1 WLS WSCD2 XBP1 XPR1 YIPF5 YIPF6 YTHDF3 YWHAE YWHAQ ZKSCAN8 ZNF24 ZNF460 ZNF483 ZNF791
